Source: Rummagene, which extracts columns of genes from supplementary tables. Genes are given as human symbols even where the study used another organism, and not in the table's order.

Genes (7): ALKBH2, BBOX1, KDM2A, KDM4A, KDM4C, CASR, EGLN1
Column: ACEL-15-336-s004.docx-0-Supplemental_Table_SIII_Metabolites_that_are_Known_to_Competitively_Inhibit_-ketoglutarate-dependent_hydroxylases_1
Caption: Table S3 Metabolites known to competitively inhibit α‐ketoglutarate dependent hydroxylases. See also Table 7 in (Rose et al., 2011)  Click here for additional data file

Paper: PMC4783347
